Paper: PMC13501396
Gene lists read by software from the paper's tables and supplementary files (Rummagene). Names were converted to human gene symbols, whatever the organism studied; row order is not kept.

Column: ANCP-2026-6756766-s002.xlsx-Sheet_1-ACAD9
Genes (179): JAK2 ARF6 VPS16 ANAPC15 RNF31 HLA-A PIGU CAD PIGK PRKCSH PPP1CA BRAT1 GPI UXS1 STAT1 IFNGR2 DET1 USP7 VPS4B GPAA1 TFRC MGAT1 HIRA ATG14 IFNAR2 PSMB9 SUSD6 TNFRSF1A FAS CALR WDR83 YAP1 RB1CC1 OTUD5 COX6C KLF16 CHMP5 BECN1 AHSA1 KAT6A NXT1 TAP1 F8A1 LIPT2 SCAF4 DNTTIP1 MAP3K7 MED16 HDAC1 PIGS S100PBP B2M ATG3 ERAP1 EMC8 UBE2G2 SMG7 MED24 BRPF1 EMC4 GALE SRRT TRADD DCP1A IKBKB IKBKG TAPBP MAPK1 OTULIN RBM15 JAGN1 ATG5 ATG12 SLC25A32 UFC1 MOGS PDIA3 PPP2R3C EMC3 HCFC2 FADD PDCD6IP IRF1 ZCCHC14 PCBP2 BCL2L1 CREBBP SRSF7 SPCS1 PSMG1 TNFAIP3 IFNGR1 DPH5 PPP1R8 CHIC2 MEN1 STAT2 SETDB1 CEP55 TNFRSF1B HEXIM1 RCE1 AGO2 MED23 NCBP1 F8A2 EMC2 TAB2 DNAJC13 WIPI2 FNTB IFNAR1 WWP2 TGFBR2 IPPK ATG7 PKN2 TAP2 PDSS2 F8A3 CFLAR TBK1 FITM2 DICER1 VPS13A CUL3 SOCS1 RIC1 ATXN7L3 PTAR1 TMEM208 TRAF2 STOML2 TAB1 NDUFAF6 ATG101 GLS ERP44 HSPA13 ACTB WDR7 NUP188 PSMB8 TMEM127 TRPM7 PIGT PI4KB NPLOC4 PPP2R2A PCED1B IRF9 HEMK2 SETD1A ATG9A JMJD6 UFL1 SARNP JAK1 DOT1L ADAR BOLA3 KMT2A ZC3H3 UBR5 UBE2N VPS35 VDAC2 ATP13A1 EIF3H EMC6 VPS29 RBCK1 PTPN2 INO80 NDUFA13 MTA2 IST1 RGP1 ATG10
